Paper: PMC12153383
Gene lists read by software from the paper's tables and supplementary files (Rummagene). Names were converted to human gene symbols, whatever the organism studied; row order is not kept.

Column: mmc3.docx-0-Primer
Genes (7): TAC1, BDNF, HPRT1, RPS11, TACR1, NGF, TRPV1
